Paper: PMC11719732
Source: Rummagene, which extracts columns of genes from supplementary tables. Genes are given as human symbols even where the study used another organism, and not in the table's order.

Column: ijms-26-00112.nxml-Table_1-Target_Gene
Genes (13): FOXO1, ADAM10, CADM1, NKAIN3, CENPO, STRA8, KCNA1, CHDH, TGFB2, HPS5, AHI1, GNAQ, PPP3CA
